Paper: PMC8769324
Gene lists read by software from the paper's tables and supplementary files (Rummagene). Names were converted to human gene symbols, whatever the organism studied; row order is not kept.

Column: pone.0262737.s008.docx-0-22_hub_genes
Caption: of 22 hub genes and their downstream molecules, which are displayed as a list (**S4 Table**)  The downstream molecules of 22 hub genes.(DOCX)  Click here for additional data file
Genes (22): CCL2, CMPK2, CXCL10, EPSTI1, IFI44L, IFI6, IFITM1, IFITM3, IL1B, IRF7, IRF9, ISG15, MX1, OAS2, OASL, S100A12, SPI1, STAT1, TREM1, TYROBP, UBE2L6, XAF1
